Paper: PMC10152855
Gene lists read by software from the paper's tables and supplementary files (Rummagene). Names were converted to human gene symbols, whatever the organism studied; row order is not kept.

Column: APJCP-24-163.nxml--Gene_Correlation
Caption: Network AnalysisTNFPPARASTAT1NFKBIAEPCAMPPARG
Genes (5): EPCAM, APC, MSH2, MLH1, PMS2

Column: APJCP-24-163.nxml--Unnamed_0
Caption: Network AnalysisTNFPPARASTAT1NFKBIAEPCAMPPARG
Genes (6): TNF, PPARA, NFKBIA, STAT1, EPCAM, PPARG
